Paper: PMC5866881
Gene lists read by software from the paper's tables and supplementary files (Rummagene). Names were converted to human gene symbols, whatever the organism studied; row order is not kept.

Column: BMRI2018-9010353.nxml--1; BMRI2018-9010353.nxml--Unnamed_2
Caption: be tested after osimertinib treatment with the exception of T790M mutation and WSCD2 mutation (**Table 3**)  Mutation types and mutant allele fraction (MAF) (%) changesMutation19 delPIK3CATP53RNASELTET2MAP3K1
Genes (10): ATM CCND3 CDKN2A FAM135B FGFR3 IL7R KMT2A PALB2 TENM3 XPC

Column: BMRI2018-9010353.nxml--7
Genes (20): CDK12 CDK4 CDKN1A CLYBL ERBB3 FAT1 FLT4 FOXL2 GNAS HPS3 IGF1R KMT2C MDM2 NOTCH3 PIK3CB PTCH1 ROBO3 SMO TMPRSS2 ZNF512B

Column: BMRI2018-9010353.nxml--9; BMRI2018-9010353.nxml--Unnamed_6
Genes (5): MAP3K1 PIK3CA RNASEL TET2 TP53
